Paper: PMC9356096 (part 2 of 2)
Source: Rummagene, which extracts columns of genes from supplementary tables. Genes are given as human symbols even where the study used another organism, and not in the table's order.

Column: mmc8.xlsx-TableS7-Apoptosis-related_genes-Table_S7_2632_apoptosis-relevant_genes_Related_to_Figure_6
Caption: involved in necrosis, autophagy, and apoptosis from the Harmonizome database (Tables S5, S6, and **S7**)  Table S7. 2632 apoptosis-relevant genes, related to Figure 6
Genes (2470): AATF ABCA1 ABCB1 ABCC1 ABCC2 ABCC8 ABCG1 ABCG2 ABL1 ABL2 ABRAXAS2 ACAA2 ACAT1 ACE ACE2 ACHE ACIN1 ACLY ACO2 ACRBP ACSL5 ACTA2 ACTB ACTC1 ACTN4 ACVR1 ACVR1C ACY1 ADAM10 ADAM12 ADAM15 ADAM17 ADAM28 ADAMTS12 ADAMTS2 ADCYAP1 ADI1 ADIPOQ ADIPOR1 ADIPOR2 ADM ADM2 ADORA1 ADORA2A ADORA2B ADRA1A ADRA1D ADRB2 ADRB3 ADRM1 AEBP1 AEN AFP AGAP2 AGER AGFG1 AGGF1 AGO2 AGR2 AGT AGTR1 AGTR2 AHCY AHR AIF1 AIFM1 AIFM2 AIFM3 AIMP1 AIMP2 AIP AIRE AKAP12 AKR1B1 AKR1B10 AKR1C1 AKR1C3 AKT1 AKT2 AKT3 ALB ALCAM ALDH1A1 ALDH1L1 ALDH2 ALK ALKBH3 ALOX12 ALOX15 ALOX15B ALOX5 ALPK2 ALPL ALPP AMBRA1 ANAPC2 ANG ANGPT1 ANGPT2 ANGPTL2 ANGPTL4 ANKHD1 ANKRD1 ANO1 ANO6 ANOS1 ANP32A ANP32B ANPEP ANXA1 ANXA10 ANXA11 ANXA2 ANXA2R ANXA3 ANXA5 ANXA7 APAF1 APBB1 APBB2 APC APCS APEX1 API5 APIP APLN APLP2 APOA1 APOA4 APOB APOC1 APOE APOH APOL6 APP AQP1 AQP3 AQP4 AQP5 AR ARAF ARB2A AREG ARF4 ARG2 ARHGAP1 ARHGAP24 ARHGAP31 ARHGDIA ARHGDIB ARHGEF6 ARID3B ARL2 ARL6IP1 ARL6IP5 ARR3 ARRB1 ARRB2 ASAH1 ASCL1 ASIP ATAD5 ATF2 ATF3 ATF4 ATF5 ATF6 ATG12 ATG4D ATG5 ATM ATP13A2 ATP2A2 ATP2B1 ATP2B4 ATP4B ATP6V0A2 ATP6V1F ATP7B ATR ATXN2 ATXN3 AURKA AVEN AXIN1 AXL AZI2 B3GAT1 B4GALT2 BACE1 BAD BAG1 BAG3 BAG4 BAG5 BAG6 BAK1 BANP BARD1 BATF2 BAX BBC3 BCAP31 BCL10 BCL11B BCL2 BCL2A1 BCL2L1 BCL2L10 BCL2L11 BCL2L12 BCL2L13 BCL2L14 BCL2L2 BCL3 BCL6 BCLAF1 BCOR BCR BDNF BECN1 BEX2 BEX3 BFAR BGLAP BGN BHLHE40 BHLHE41 BID BIK BIN1 BIRC2 BIRC3 BIRC5 BIRC6 BIRC7 BLCAP BLID BLM BLOC1S2 BLOC1S4 BMF BMI1 BMP15 BMP2 BMP4 BMP6 BMP7 BMPR1B BMPR2 BMX BNIP1 BNIP2 BNIP3 BNIP3L BNIPL BOK BPIFA1 BPTF BRAF BRCA1 BRD2 BRD7 BRI3BP BRMS1 BRSK2 BSG BTBD10 BTF3 BTG2 BTK BTRC BUB1 C1QBP C5AR1 CA4 CA7 CABIN1 CACNA1G CACNA1H CACNA2D2 CACNA2D3 CADM1 CADM3 CALB2 CALCA CALCRL CALM1 CALR CAMK2A CAMK2D CAMK2G CAMK4 CAMLG CAMP CANX CAPN1 CAPN2 CAPN6 CAPNS1 CARD10 CARD14 CARD8 CARM1 CASP1 CASP10 CASP12 CASP2 CASP3 CASP4 CASP6 CASP7 CASP8 CASP8AP2 CASP9 CASR CAST CAT CAV1 CBL CCAR1 CCAR2 CCDC8 CCDC80 CCKBR CCL11 CCL19 CCL2 CCL20 CCL21 CCL3 CCL3L1 CCL5 CCN1 CCN2 CCN4 CCNA1 CCNA2 CCNB1 CCND1 CCND2 CCND3 CCNE1 CCNK CCR1 CCR3 CCR5 CCR7 CCR8 CD14 CD160 CD24 CD247 CD27 CD274 CD276 CD28 CD34 CD36 CD38 CD4 CD40 CD40LG CD44 CD47 CD48 CD53 CD59 CD6 CD7 CD70 CD74 CD8A CD9 CD93 CD99 CDC20 CDC25A CDC25B CDC42 CDC45 CDC6 CDC7 CDCA2 CDCA5 CDH1 CDH13 CDH2 CDH5 CDIP1 CDK1 CDK11A CDK11B CDK2 CDK2AP1 CDK4 CDK5 CDK5R1 CDK6 CDK9 CDKN1A CDKN1B CDKN1C CDKN2A CDKN2AIP CDKN2B CEACAM1 CEACAM6 CEBPA CEBPD CELF1 CELF2 CENPB CENPE CENPF CENPW CERS2 CERS4 CERS5 CERS6 CERT1 CES2 CFL1 CFLAR CFTR CGA CHD1 CHEK1 CHEK2 CHI3L1 CHIA CHRM1 CHRM3 CHRNA3 CHRNA5 CHRNA7 CHRNB4 CHUK CIAPIN1 CIBAR1 CIDEA CIDEC CILK1 CIP2A CIRBP CISH CITED2 CIZ1 CKLF CKS2 CLCN3 CLDN7 CLIC1 CLIP3 CLN3 CLN6 CLTA CLU CMA1 CMTM5 CNN1 CNOT2 CNR1 CNR2 COBLL1 COL18A1 COL1A2 COL2A1 COL4A1 COL4A2 COMMD7 COMP COPS6 COPZ1 COPZ2 COQ2 COQ8A CORO1A COX6A1 CPD CPE CPOX CR2 CRABP2 CRADD CREB1 CREBBP CREBZF CREG1 CREM CRHR2 CRK CRP CRYAA CRYAB CSE1L CSF2 CSF3 CSK CSNK1A1 CSNK1D CSNK1E CSNK2A1 CSTA CTBP1 CTBP2 CTCF CTF1 CTLA4 CTNNB1 CTNNBIP1 CTNND1 CTSB CTSD CTSE CTSL CTSS CTTN CUL3 CUL4A CUL5 CUL7 CUL9 CUX1 CXADR CXCL10 CXCL11 CXCL12 CXCL13 CXCL17 CXCL5 CXCL8 CXCR1 CXCR2 CXCR3 CXCR4 CXXC4 CYBA CYBB CYC1 CYCS CYLD CYP11A1 CYP11B2 CYP19A1 CYP1A1 CYP24A1 CYP2E1 CYP2J2 CYP3A4 DAB2IP DAP DAP3 DAPK1 DAPK2 DAPK3 DAXX DBNL DCC DCDC1 DCLK1 DCN DCX DDB1 DDB2 DDIT3 DDR1 DDX11 DDX5 DEFA1 DEK DELE1 DENND2D DEPTOR DERL1 DESI2 DFFA DFFB DGKA DHCR24 DHFR DHODH DHRS2 DHX15 DHX9 DIABLO DICER1 DIDO1 DIRAS3 DKK1 DKK3 DLAT DLG4 DLL1 DMPK DNAAF10 DNAJA3 DNAJB13 DNAJC3 DNASE1 DNM1L DNM2 DNMT1 DNMT3A DNMT3B DOK1 DPP4 DPP7 DPP8 DPP9 DRAM1 DRD2 DRG2 DROSHA DSG1 DSG2 DSP DTNA DUOX1 DUOX2 DUSP1 DUSP16 DUSP2 DUSP3 DUSP4 DUSP6 DYRK1A DYRK2 E2F1 E2F3 E2F4 E2F6 E4F1 EBAG9 EBF2 EBF3 EBI3 ECHS1 ECSCR EDA2R EDIL3 EDN1 EEF1A1 EEF1A2 EEF2K EGF EGFL7 EGFR EGLN2 EGLN3 EGR1 EGR2 EHF EHMT2 EID1 EIF1AX EIF2A EIF2AK2 EIF2AK3 EIF3F EIF3G EIF4B EIF4E EIF4EBP1 EIF4G2 EIF5A ELANE ELAVL1 ELF3 ELK1 ELN EMILIN2 EML2 ENDOG ENG ENGASE ENO2 ENOX2 ENTPD5 EP300 EP400 EPAS1 EPB41L3 EPC1 EPC2 EPCAM EPHA2 EPHB2 EPHB3 EPHB4 EPHB6 EPHX1 EPHX2 EPO EPOR ERBB2 ERBB3 ERBB4 ERCC1 ERCC2 ERCC5 ERCC6 EREG ERF ERG ERN1 ERP29 ERRFI1 ERVW-1 ESR1 ESR2 ESRRA ETFA ETNK1 ETS1 ETV4 ETV6 EVA1A EWSR1 EXO1 EXOG EXOSC5 EZH2 EZR F10 F11R F2 F2R F2RL1 F3 F7 F8 FADD FAF1 FAF2 FAM120A FAM168A FAM32A FANCC FANCD2 FAP FAS FASLG FASN FASTKD2 FAT1 FAU FBH1 FBN1 FBXO11 FBXW7 FCER2 FCGR2B FCMR FDX1 FDXR FEM1B FEN1 FGF1 FGF12 FGF2 FGF21 FGF4 FGF7 FGFR1 FGFR2 FGFR3 FGFR4 FGG FHIT FHL1 FHL3 FHOD1 FIS1 FKBP5 FKBP8 FLCN FLI1 FLNA FLNB FLT4 FN1 FOS FOSL2 FOXA2 FOXL2 FOXM1 FOXO1 FOXO3 FOXO4 FOXP3 FRZB FSHR FTH1 FUBP1 FUS FUT1 FUT4 FUT7 FXN FYN FZD5 FZR1 G0S2 G6PD GABARAPL1 GADD45A GADD45B GADD45G GALR2 GAPDH GAPDHS GAS1 GAS6 GAS7 GAST GATA1 GATA2 GATA4 GATA6 GBP1 GC GCG GCGR GDF15 GDF2 GDF5 GDF9 GEMIN4 GFER GFI1 GGA3 GGCT GGT1 GH1 GHRL GIMAP5 GINS2 GIP GJA1 GJA5 GJB2 GKN1 GKN2 GLE1 GLI1 GLI2 GLIS2 GLIS3 GLO1 GLP2R GLRX GLRX2 GLS2 GLUD1 GMEB1 GMNN GNA12 GNAS GNB1 GNE GNGT1 GNL3 GNLY GNRH1 GNRH2 GOLGA3 GOSR1 GP1BA GPC3 GPER1 GPI GPR132 GPR18 GPR65 GPSM1 GPX1 GPX2 GPX4 GRAMD4 GRB10 GRB2 GRK2 GSDMA GSDME GSK3A GSK3B GSN GSPT1 GSTA1 GSTA2 GSTA4 GSTM1 GSTM2 GSTO1 GSTP1 GSTT1 GTF2I GTSE1 GZMB GZMH GZMM H2AB3 H2AX H3-4 H4C16 HAS1 HAS2 HAVCR2 HAX1 HBEGF HCFC1 HCK HCLS1 HCRTR1 HDAC1 HDAC2 HDAC3 HDAC4 HDAC5 HDAC6 HDAC7 HDAC8 HDGF HDGFL3 HECTD3 HECW1 HEMGN HES1 HGF HHIP HIC1 HIF1A HIF1AN HIP1 HIPK2 HIPK3 HK2 HLA-A HLA-B HLA-C HLA-DPB1 HLA-DQA1 HLA-DQB1 HLA-DRA HLA-G HLTF HMGA1 HMGB1 HMGN5 HMOX1 HNRNPA1 HNRNPA2B1 HNRNPC HNRNPD HNRNPH1 HNRNPK HOPX HOXA10 HOXA5 HOXB7 HOXC10 HOXC9 HPSE HRAS HRK HS1BP3 HSF1 HSP90AA1 HSP90AB1 HSP90B1 HSPA1A HSPA1B HSPA4 HSPA5 HSPA8 HSPA9 HSPB1 HSPB2 HSPB8 HSPBP1 HSPD1 HSPH1 HTATIP2 HTR1B HTR2A HTRA2 HTT HUS1 HUWE1 HYAL1 HYOU1 IAPP ICAM1 ICAM3 ICMT ID1 ID2 ID3 ID4 IDH1 IDH2 IDO1 IER3 IFI16 IFI27 IFI35 IFI6 IFIH1 IFIT2 IFNA1 IFNA2 IFNB1 IFNG IFNGR2 IFNL1 IFT57 IGBP1 IGF1 IGF1R IGF2 IGF2BP1 IGF2BP2 IGF2R IGFBP1 IGFBP2 IGFBP3 IGFBP4 IGFBP5 IGFBP6 IGFBP7 IKBKB IKBKE IKBKG IKZF1 IKZF3 IL10 IL11 IL12A IL13 IL13RA2 IL15 IL16 IL17A IL17RB IL17RD IL18 IL1A IL1B IL1RN IL2 IL21 IL21R IL22 IL24 IL2RA IL2RB IL2RG IL32 IL33 IL3RA IL4 IL4R IL5 IL6 IL6ST IL7 IL7R IL9 ILK ILKAP IMMT ING1 ING2 ING3 ING4 INPP5D INS INSIG2 INSL4 INSR IP6K2 IQGAP1 IRAK1 IRAK4 IRF1 IRF3 IRF4 IRF5 IRF8 IRS1 IRS2 IRX5 ISG20 ISL1 ITCH ITGA2 ITGA3 ITGA4 ITGA5 ITGA6 ITGA9 ITGAL ITGAM ITGAV ITGB1 ITGB1BP1 ITGB2 ITGB3 ITGB4 ITGB5 ITLN1 ITPA ITPK1 ITPR1 ITPR2 ITPR3 ITSN1 JADE1 JAG1 JAG2 JAK1 JAK2 JAK3 JMJD6 JTB JUN JUNB JUND KANK1 KAT2B KAT5 KAZN KCNA3 KCNA5 KCNB1 KCNH2 KCNIP3 KCNK9 KCNMA1 KCNMB1 KCTD8 KDM1A KDR KEAP1 KHDRBS1 KHSRP KIAA0513 KIF11 KIF14 KIF2A KISS1 KISS1R KIT KL KLB KLF10 KLF2 KLF4 KLF5 KLF6 KLF8 KLF9 KLK1 KLK3 KLLN KLRK1 KMT2A KMT5A KNG1 KNSTRN KPNA1 KPNA2 KRAS KRT14 KRT18 KRT20 KRT5 KRT8 KSR1 L1CAM LALBA LAMA3 LAMA5 LAMB1 LAMB2 LAMC1 LAMC2 LAMP2 LAMTOR1 LAMTOR5 LAPTM4B LATS1 LATS2 LCK LCN2 LDHA LDHB LDOC1 LEF1 LEP LEPR LGALS1 LGALS3 LGALS7 LGALS9 LIF LILRB1 LIMK1 LIMS1 LINGO1 LITAF LLGL1 LMNA LMO1 LNX1 LOX LPAR1 LRBA LRIG1 LRIG3 LRP1 LRRK2 LTA LTB4R2 LTBP1 LTBR LTF LTO1 LYN LYNX1 LYRM1 MACC1 MAD2L1 MADD MAF MAGEA4 MAGED1 MAGED2 MAGEH1 MAGI1 MAGI2 MALT1 MAN2C1 MAP1LC3A MAP1LC3B MAP2 MAP2K1 MAP2K2 MAP2K3 MAP2K4 MAP2K5 MAP2K6 MAP2K7 MAP3K1 MAP3K11 MAP3K12 MAP3K14 MAP3K15 MAP3K2 MAP3K20 MAP3K3 MAP3K5 MAP3K6 MAP3K7 MAP3K8 MAPK1 MAPK11 MAPK12 MAPK13 MAPK14 MAPK3 MAPK7 MAPK8 MAPK9 MAPKAPK2 MAPKAPK5 MAPRE1 MAPT MARCKS MAT2A MAT2B MATN3 MAVS MAX MBD1 MBP MCL1 MCM2 MCM3AP MCM4 MCM6 MCOLN1 MCPH1 MCTS1 MDH1 MDM2 MDM4 MECOM MECP2 MED1 MED19 MEF2C MEN1 MERTK MET MFGE8 MFN2 MGMT MIB1 MICAL1 MICU1 MIEN1 MIF MITF MKI67 MKRN1 MLH1 MLLT11 MMACHC MME MMP1 MMP13 MMP14 MMP2 MMP28 MMP3 MMP7 MMP8 MMP9 MNT MOAP1 MOB2 MPO MPP3 MRE11 MRPL37 MRPL41 MS4A1 MSH2 MSH3 MSI1 MSLN MSN MSRB1 MST1 MST1R MSTN MSX2 MT-CYB MT-ND3 MT1A MT1E MT1F MT1G MT1H MT1X MT3 MTAP MTCH1 MTDH MTNR1A MTOR MTPAP MUC1 MUC16 MUC4 MUC5AC MVK MVP MYB MYBBP1A MYC MYCN MYCT1 MYD88 MYH9 MYLK3 MYO18A MYOC MYOCD MYOF MZF1 NAA30 NAA35 NAAA NACA NAIF1 NAIP NAMPT NANOG NBN NCAM1 NCF1 NCK1 NCOA1 NCOA2 NCOA3 NCOR2 NCR1 NCR3 NDN NDRG1 NDRG2 NDUFA13 NECTIN1 NEDD4L NEDD9 NEFL NEK2 NEK6 NEK7 NELFB NET1 NEU3 NF1 NFATC1 NFATC2 NFE2L2 NFIL3 NFKB1 NFKB2 NFKBIA NFYA NGB NGF NGFR NHERF1 NIBAN2 NISCH NKIRAS2 NKX3-1 NLK NLRC4 NLRP10 NLRP2 NLRP3 NLRP7 NME1 NME2 NMI NNMT NOA1 NOAZFP NOD1 NOG NOL3 NOP53 NOS1 NOS2 NOS3 NOTCH1 NOTCH2 NOTCH3 NOTCH4 NOX1 NOX4 NOX5 NPAT NPC2 NPHS1 NPM1 NPPA NPPB NQO1 NR0B2 NR1H3 NR1H4 NR2C2 NR2C2AP NR2E3 NR3C1 NR3C2 NR4A1 NR4A2 NR4A3 NR5A2 NRAS NRBP2 NRG1 NRGN NRM NRN1 NRP1 NSD1 NSD2 NSG1 NSMCE2 NT5E NTF3 NTN1 NTRK1 NTRK2 NTRK3 NTS NUAK1 NUCB1 NUCB2 NUCKS1 NUCLEOLIN NUDT1 NUDT6 NUMA1 NUMB NUPR1 NXNL1 OBSCN OCLN ODC1 OGG1 OIP5 OLFM4 OLR1 OMA1 OPA1 OPTN ORAI1 ORAI3 ORM1 OSCAR OSCP1 OSGIN1 OSM OVCA2 P2RX4 P2RX7 P2RY1 P2RY12 P2RY2 PA2G4 PABPC1 PABPC4 PABPC5 PABPN1 PADI4 PAEP PAK1 PAK2 PALLD PAM16 PANX1 PAPSS1 PARG PARK7 PARL PARP1 PARP10 PARP2 PARVA PARVB PATZ1 PAWR PAX2 PAX3 PAX4 PAX5 PAX6 PAX8 PBK PBX4 PCBP2 PCDH10 PCDH17 PCMT1 PCNA PCSK6 PCSK9 PDCD1 PDCD10 PDCD2 PDCD2L PDCD4 PDCD5 PDCD6 PDCD6IP PDE3B PDE4A PDE4B PDE4D PDE5A PDGFB PDGFD PDGFRB PDHA1 PDIA2 PDIA3 PDK1 PDPK1 PDPN PDSS2 PDX1 PDZD2 PDZK1IP1 PEA15 PEBP1 PEBP4 PECAM1 PEG10 PEG3 PENK PER1 PER2 PER3 PERP PFKFB4 PFN1 PGAM5 PGP PGR PGRMC1 PHB1 PHB2 PHF1 PHLDA1 PHLDA2 PHLPP1 PHLPP2 PHPT1 PIAS1 PIAS4 PIDD1 PIF1 PIH1D1 PIK3C3 PIK3CA PIK3CB PIK3CG PIK3IP1 PIK3R1 PIM1 PIM2 PIM3 PIN1 PINK1 PINX1 PIP5K1A PIWIL2 PKD1 PKM PKN1 PLA2G10 PLA2G2A PLA2G3 PLA2G4A PLA2G6 PLAAT3 PLAAT4 PLAC8 PLAGL1 PLAGL2 PLAU PLAUR PLCB1 PLCG1 PLCG2 PLD1 PLD2 PLEKHA8 PLEKHF1 PLEKHF2 PLEKHO1 PLG PLIN2 PLIN3 PLK1 PLK3 PLK4 PLSCR3 PLTP PLXND1 PMAIP1 PML PMS2 POLB POLR3G PON1 PON2 PON3 POSTN POT1 POTED POU1F1 POU2F1 POU2F3 POU5F1 PPARA PPARD PPARG PPARGC1A PPARGC1B PPID PPM1D PPP1CA PPP1CC PPP1R10 PPP1R13B PPP1R13L PPP1R15A PPP1R1B PPP1R1C PPP2CA PPP2R1B PPP2R2A PPP2R2B PPP2R5C PPP2R5D PPP2R5E PPP3CA PPP4C PPP5C PPT1 PRDM14 PRDM2 PRDM5 PRDX1 PRDX2 PRDX3 PRDX5 PRDX6 PRELID1 PRF1 PRKAA1 PRKAA2 PRKAB1 PRKACA PRKACB PRKAR1A PRKCA PRKCB PRKCD PRKCE PRKCG PRKCH PRKCI PRKCQ PRKCZ PRKD1 PRKDC PRKG1 PRKN PRKRA PRL PRMT1 PRMT2 PRMT5 PRND PRNP PROC PRODH PROK1 PROM1 PRPF19 PRPF8 PRR7 PRTN3 PSD PSEN1 PSEN2 PSIP1 PSMA3 PSMB8 PSMB9 PSMC3 PSMD1 PSMD10 PSMD4 PSME3 PTAFR PTBP1 PTEN PTGDR2 PTGER2 PTGER4 PTGR1 PTGS2 PTH PTHLH PTK2 PTK2B PTK6 PTK7 PTMA PTN PTPA PTPMT1 PTPN1 PTPN11 PTPN12 PTPN13 PTPN2 PTPN6 PTPRC PTPRO PTRH2 PTTG1 PXDN PXN PYCARD PYDC1 QSOX2 RAB25 RAB27A RAB38 RAB5A RAC1 RAC2 RACK1 RAD21 RAD23B RAD9A RAD9B RAF1 RALA RALB RALBP1 RAN RANBP9 RAP1GAP RAP1GDS1 RAP2B RAPGEF1 RAPGEF3 RARA RARB RARG RASA1 RASEF RASSF1 RASSF2 RASSF3 RASSF5 RASSF6 RB1 RB1CC1 RBBP6 RBL2 RBM10 RBM17 RBM3 RBM5 RBM8A RBMS3 RBMX RBP4 RCAN1 RCC1 RDH12 RECK REG1A REG1B RELA RELB RELN REPS2 REST RET RFC2 RGCC RGS2 RGS3 RGS5 RGS6 RHBDD1 RHEB RHOA RHOB RHOBTB2 RHOC RHOG RICTOR RIGI RIOK2 RIPK1 RIPK2 RIPK3 RITA1 RLN2 RMDN3 RNASE3 RNASEL RND3 RNF123 RNF128 RNF13 RNF138 RNF168 RNF2 RNF34 RNF41 RNF43 RNF7 RNF8 ROCK1 ROCK2 ROMO1 RORA RPA1 RPAP3 RPL11 RPL23 RPL26 RPL29 RPS13 RPS19 RPS27 RPS27A RPS3 RPS6 RPS6KA1 RPS6KA2 RPS6KA3 RPS6KB1 RPSA RPTOR RRM2 RRP1B RTKN RTN3 RTN4 RTN4R RUMY1 RUMY2 RUNX1 RUNX1T1 RUNX2 RUNX3 RUVBL1 RXRA RXRG RYBP S100A1 S100A11 S100A12 S100A14 S100A4 S100A6 S100A8 S100A9 S100B SAMHD1 SARM1 SASH1 SAT1 SATB1 SATB2 SAV1 SBDS SCARB1 SCD SCG3 SCG5 SCO2 SCRIB SDC1 SDC2 SDCBP SDF4 SEC14L2 SEC23A SELE SELENOS SELL SELPLG SEMA3A SEMA3B SEMA3E SENP1 SEPSECS SERINC3 SERPINA1 SERPINA12 SERPINA3 SERPINB10 SERPINB13 SERPINB3 SERPINB4 SERPINB5 SERPINB9 SERPINE1 SERPINF1 SESN1 SESN2 SFN SFRP1 SFRP2 SFRP4 SGK1 SGMS1 SGMS2 SGPP1 SGTA SH2D1A SH3GL1 SH3GL2 SH3GLB1 SH3KBP1 SH3RF1 SHB SHC1 SHC3 SHH SHISA5 SHKBP1 SIAH1 SIAH2 SIGLEC8 SIGMAR1 SIN3A SIRPA SIRT1 SIRT2 SIRT6 SIVA1 SKIL SKP1 SKP2 SLAMF1 SLC11A2 SLC1A3 SLC1A5 SLC20A1 SLC25A38 SLC25A4 SLC25A5 SLC25A6 SLC29A2 SLC2A1 SLC2A3 SLC30A5 SLC30A7 SLC31A1 SLC39A6 SLC39A9 SLC5A1 SLC5A2 SLC6A4 SLC6A6 SLC8A1 SLC9A1 SLC9A3 SLCO1B1 SLCO1B3 SLIT2 SLURP1 SMAD1 SMAD2 SMAD3 SMAD4 SMAD5 SMAD7 SMARCA2 SMARCB1 SMC5 SMC6 SMN1 SMO SMPD1 SMPD2 SMURF1 SMURF2 SMYD3 SNAI1 SNAI2 SNCA SNCG SNRNP70 SOCS1 SOCS3 SOD1 SOD2 SORT1 SOST SOX2 SOX4 SOX5 SOX7 SOX9 SP1 SP100 SP3 SP4 SPAG5 SPARC SPATA4 SPDYA SPECC1 SPHK1 SPHK2 SPHKAP SPI1 SPIN2A SPINK1 SPINK7 SPN SPOCK1 SPOP SPP1 SPRY2 SPRY4 SQSTM1 SRC SREBF1 SRGN SRI SRPX SRSF1 SRSF2 SRSF9 SS18 SSRP1 SST SSTR2 SSX1 ST13 ST18 ST3GAL1 ST6GAL1 ST8SIA1 STAG1 STAP2 STARD9 STAT1 STAT3 STAT5A STAT5B STAT6 STC1 STEAP3 STIL STIM1 STING1 STK11 STK24 STK26 STK3 STK38 STK4 STMN1 STPG1 STRA6 STRADB STUB1 STYXL1 SULF1 SULT1E1 SUMO1 SUMO2 SUPT4H1 SUPT5H SUPV3L1 SUV39H1 SUZ12 SYK SYVN1 TAB2 TAB3 TAC1 TACR1 TACSTD2 TAF15 TAF6 TAF7 TAGLN TALDO1 TAOK1 TAOK2 TARDBP TASP1 TBC1D9 TBK1 TBPL1 TBX5 TBXAS1 TCF19 TCF21 TCF3 TCF7L2 TCIRG1 TDP1 TEF TEK TERF1 TERF2 TERT TF TFAM TFAP2A TFDP3 TFE3 TFF1 TFF2 TFPI2 TFPT TFRC TGFB1 TGFB2 TGFBI TGFBR1 TGFBR2 TGM2 TGS1 THAP12 THAP5 THBD THBS1 THEM4 THOC1 THRA THRB TIAM1 TICAM1 TIGAR TIGIT TIMP1 TIMP3 TIRAP TJP1 TJP2 TLE1 TLE4 TLE5 TLR10 TLR2 TLR3 TLR4 TLR6 TLR7 TLR9 TM4SF1 TMA7 TMBIM4 TMBIM6 TMC8 TMED4 TMEM102 TMEM14A TMEM192 TMEM214 TMEM8B TMSB10 TMSB15A TMSB4X TNF TNFAIP3 TNFRSF10A TNFRSF10B TNFRSF10C TNFRSF10D TNFRSF11B TNFRSF12A TNFRSF13B TNFRSF14 TNFRSF18 TNFRSF1A TNFRSF1B TNFRSF21 TNFRSF25 TNFRSF4 TNFRSF6B TNFRSF8 TNFRSF9 TNFSF10 TNFSF11 TNFSF12 TNFSF13 TNFSF13B TNFSF14 TNFSF15 TNFSF8 TNIP2 TNKS TNNI3K TNNT2 TOP1 TOP2A TOP2B TOPBP1 TP53 TP53AIP1 TP53BP1 TP53BP2 TP53I11 TP53I3 TP53INP1 TP63 TP73 TPD52L1 TPM1 TPP1 TPPP TPT1 TPX2 TRADD TRAF1 TRAF2 TRAF3 TRAF4 TRAF6 TRAF7 TRAIP TRAP1 TRAPPC4 TREM1 TRIAP1 TRIB2 TRIB3 TRIM13 TRIM16 TRIM21 TRIM24 TRIM27 TRIM28 TRIM32 TRIM39 TRO TRPC1 TRPC4 TRPC6 TRPM2 TRPM7 TRPM8 TRPS1 TRPV6 TSC2 TSC22D1 TSC22D3 TSG101 TSLP TSPO TSR2 TTF1 TTK TUT1 TWIST1 TWIST2 TXN TXN2 TXNDC5 TXNIP TXNRD1 TXNRD2 TXNRD3 TYMP TYMS U2AF2 UBA7 UBASH3B UBC UBD UBE2I UBE2K UBE2N UBE2V2 UBE3A UBIAD1 UBR5 UBTD2 UCHL1 UCHL5 UCN UCP2 UFD1 UGCG UHRF1 UNC5A UNC5B UNC5C UNC5D UNG URI1 USF1 USO1 USP10 USP14 USP17L2 USP18 USP2 USP36 USP4 USP7 USP9X UTP14C UTP6 UTS2 UVRAG UXT VASH1 VAV1 VAV3 VCAM1 VCAN VDAC1 VDAC2 VDR VEGFA VHL VMP1 VPS33A VPS53 VRK2 VTCN1 VTN WBP1 WDR35 WEE1 WFDC2 WIF1 WNK3 WNT1 WNT10B WNT11 WNT2 WNT2B WNT3 WNT3A WNT5A WNT5B WNT7A WRAP53 WRN WSB1 WT1 WWOX WWP1 WWP2 WWTR1 XAF1 XBP1 XIAP XPA XPC XPO1 XPO5 XRCC1 XRCC2 XRCC4 XRCC6 YAP1 YBX1 YBX3 YWHAB YWHAE YWHAG YWHAQ YWHAZ YY1 ZAP70 ZBTB16 ZBTB17 ZBTB3 ZBTB7A ZC3H12A ZDHHC3 ZFAND5 ZFAT ZFP36 ZFP36L1 ZFP36L2 ZFX ZG16B ZHX2 ZIC1 ZMAT3 ZMYM4 ZNF148 ZNF23 ZNF385B ZNF420 ZNF443 ZNRF3
